Paper: PMC8820735
Gene lists read by software from the paper's tables and supplementary files (Rummagene). Names were converted to human gene symbols, whatever the organism studied; row order is not kept.

Column: elife-73611-supp1.docx-0-Gene_Name
Caption: a common contaminant in mass spectrometric samples, 4 were assigned as ADP/ATP translocases (ANTs) (**Supplementary file 1**)  Identification of ADP/ATP translocases as the targets of Ceg3 in samples obtained by Af1521-pulldown.The protein band specifically present in Af1521 pulldown samples from expressing Ceg3 was analyzed by mass spectrometry; the 10 proteins with the most hits were listed
Genes (9): KRT1 KRT10 KRT13 KRT2 KRT9 SLC25A31 SLC25A4 SLC25A5 SLC25A6
